Source: Rummagene, which extracts columns of genes from supplementary tables. Genes are given as human symbols even where the study used another organism, and not in the table's order.

Genes (6): SRC, MAPK3, TP53, AKT1, GAPDH, ALB
Column: GHFBB-12-060.nxml--Unnamed_1
Caption: possible to introduce central nodes (see figure 3). As it is shown in the **table 1**  Critical nodes of colon cancer grades II and III network. BC and CC refer to betweenness centrality and closeness respectivelyGAPDHAKT1ALBTP53SRCMAPK3

Paper: PMC6441480
